Source: Rummagene, which extracts columns of genes from supplementary tables. Genes are given as human symbols even where the study used another organism, and not in the table's order.

Genes (38): ACTR1A, AKR1A1, ANXA11, CFL1, CNBP, CSDE1, EIF2B1, ERP44, FBXO22, FUBP1, GATD3, H2AC12, HMGB1, HSD17B10, IMPDH2, LGALS3, LMNA, MYG1, NAMPT, NANS, NAPRT, NDUFS1, PCBP1, PDHA1, PIR, PRDX5, PSMA2, PSPH, RPS12, S100A4, SCIN, SDCBP, SOD2, TAGLN2, TPI1, TUBA1C, UBB, UBXN6
Column: 12943_2024_Article_2010.nxml-Table_1-Gene_name

Genes (46): ACADM, ACTB, ALDH1B1, CAPNS1, CBX3, CIAPIN1, CRKL, CTSZ, EEF2, EIF4B, EIF5A, EIF6, FSCN1, G3BP1, GARS1, H2BC3, HNRNPUL2, HPCAL1, IDI1, KHSRP, LMNA, MAT2A, NUCLEOLIN, OAT, PGLS, PHB1, PPIA, PSMA3, PSMD13, PSMD14, PSME3, PYGB, RAN, RPLP0, S100A10, SERPINB1, SNX9, SRSF1, STRAP, SUCLA2, TLN1, TUBB, TUFM, TWF2, UBQLN1, VCL
Column: 12943_2024_Article_2010.nxml-Table_2-Gene_Name

Genes (41): ACTR1A, AKR1A1, ANXA11, CAP1, CFL1, CNBP, CSDE1, EIF2B1, ERP44, FBXO22, FKBP4, FUBP1, GATD3, H2AC12, HMGB1, HSD17B10, IMPDH2, LGALS3, LMNA, MYG1, NAMPT, NANS, NAPRT, NDUFS1, PCBP1, PDHA1, PIR, PRDX5, PSMA2, PSPH, RPS12, S100A4, SCIN, SDCBP, SOD2, TAGLN2, TPI1, TUBA1C, TUFM, UBB, UBXN6
Column: 12943_2024_2010_MOESM8_ESM.xlsx-Foglio1-Unnamed_4; 12943_2024_2010_MOESM15_ESM.xlsx-Foglio1-Unnamed_7

Genes (48): ACADM, ACO1, ACTB, ALDH1B1, CAPNS1, CBX3, CIAPIN1, CRKL, CTSZ, EEF2, EIF4B, EIF5A, EIF6, FSCN1, G3BP1, GARS1, H2BC3, HNRNPUL2, HPCAL1, IDH1, IDI1, KHSRP, LMNA, MAT2A, NUCLEOLIN, OAT, PGLS, PHB1, PPIA, PSMA3, PSMD13, PSMD14, PSME3, PYGB, RAN, RPLP0, S100A10, SERPINB1, SNX9, SRSF1, STRAP, SUCLA2, TLN1, TUBB, TUFM, TWF2, UBQLN1, VCL
Column: 12943_2024_2010_MOESM9_ESM.xlsx-Foglio1-Unnamed_4; 12943_2024_2010_MOESM16_ESM.xlsx-Foglio1-Unnamed_3

Paper: PMC11097536
